Paper: PMC10652311 (part 2 of 2)
Gene lists read by software from the paper's tables and supplementary files (Rummagene). Names were converted to human gene symbols, whatever the organism studied; row order is not kept.

Column: ACEL-22-e13982-s010.xlsx-down_regualted_DEGs-Macrophages
Caption: upregulated genes that are shared by all these three long‐lived species (Figure 2a,b; Table **S3**)  Table S3  Click here for additional data file
Genes (509): PLD4, MGST1, AMZ1, SLC25A11, NT5C, RPS9, BRI3BP, RGS10, NT5C3A, CORO1A, GYG1, COX17, SAMHD1, KLRD1, CAPNS1, PSMD4, POLD4, EIF1, ATP5ME, GNG12, SRP9, LSM6, MRPS21, NEURL3, CD84, RBMXL1, TAF10, PSME2, ZRSR2, LIMD1, CAPZB, RETREG1, MDP1, SH3BP1, TECR, RPSA, MRPL52, FAM220A, IL6R, PRDX5, UBB, SIN3B, GNB2, PTPN22, RTP4, ADSS1, TEP1, YWHAH, PTTG1, SELENOK, TOMM34, HSPA8, MT-ND1, MOSPD3, AKR1A1, SPI1, TBC1D4, APOBEC1, RER1, ARL6IP1, CD300A, SPIB, MYL12B, TUBB6, ZKSCAN3, EIF3F, PLAC8, CRLF3, ARF5, NEDD8, KHK, CR1L, PPP1CA, NR2F6, NR2C2AP, BABAM2, TCP1, UPB1, BOD1L1, ASB2, LTB, RAMAC, CYBA, CAMKK2, CRIPT, GPR141, TIFAB, HPRT1, CCDC124, SLC25A4, ATP1A3, PKIG, HVCN1, CCT5, FAM32A, UQCRH, ATP5PD, ATXN7L3B, GM2A, OGFRL1, FAM111A, RINL, ZNF148, H3-3A, CHMP4B, DCTN3, ZNF292, RTF2, PSMB6, NADK, IER5, PRELID3B, STX16, BLOC1S2, BOLA2, MAP1LC3B, ADGRE5, TCEAL9, CREB3, PRCP, ACTG1, ATOX1, PILRA, ANP32A, TSC22D4, UBE2S, PID1, TPD52, TOMM7, IDNK, TIMM10B, RPL21, RAMP1, PIM1, JPT1, HAUS8, SLC7A11, UBE2J2, LSM4, PSMD8, ARHGAP30, FLNB, GLTP, LMNB1, PIP4P1, JUND, ROGDI, CXCR2, ABRAXAS2, SOWAHC, CDC37, SDC4, PPFIA4, TNFRSF13B, RGS2, TUBA1A, LDLRAD3, TMEM167A, PLTP, SYPL1, SELPLG, CREG1, TGFB1, CCL5, PPP1R11, ORAI3, IFITM3, ARL5C, PSMB8, AVPI1, ARPC4, FAIM, CLTA, CD7, MSRB1, NXPE4, MED8, EMG1, LY86, SPOP, VASP, ACTL6A, TPPP3, NDUFA6, ARPC5L, PTAFR, CNPY2, SMIM11, RASGRP4, CCT4, SYS1, H2AZ1, CMPK1, EIF5A, ARHGAP45, CKB, UQCRFS1, GNGT2, MPND, ELOA, SMIM14, GSR, CSF2RB, RRP1, PDCL3, C12orf57, IDH3B, ARHGAP31, FAM114A2, ASNSD1, UBE2N, STX4, PPM1M, CNN2, HEXA, FCRLA, SMPDL3A, VARS1, NCF2, QKI, SRPRA, RPL36A, CNIH4, HDC, TM2D2, UTP11, PMAIP1, TM6SF1, TEX261, USP18, TRAF1, IRF8, H3-3B, NUPR1, TXN, ST3GAL4, SCAND1, PGLYRP1, TRAPPC4, TUBB2A, TMEM176A, COX6B1, CD300LD, PSMB1, AK2, CBFA2T3, PLAAT3, CLEC6A, SVBP, COX5A, B3GNT8, ALDH2, UAP1L1, ADGRE1, SMAGP, TMCC1, RPL35A, RBPMS, SNX20, CYB5A, IFITM2, JAML, ACTB, YEATS4, NRM, SPR, RPS15, CALHM2, MRPS33, SLC25A5, IL21R, EMB, P2RY14, NSMCE3, PRDX6, RPL13, ARPP19, LBH, REXO2, CD47, GDI2, SMIM5, PSAP, TSPAN13, PBXIP1, CLCN4, MMP9, ZNF106, ABI3, TACC1, TIMM13, FXYD5, RPS18, TENT5A, RPL18A, MRPL33, TSC22D1, HFE, NISCH, RTCB, DUSP11, SDHAF1, MPC1, LY6S, TMEM176B, RPL14, SNRPC, IRGM, CLEC2D, STX5, MCRIP1, MTARC2, TGM2, PFN1, METRNL, RPS11, DMAC1, PKIB, EIF3I, TALDO1, COA3, KLF2, SEPHS2, BAG1, RPS16, ITGB7, RAB9A, CD24, PITPNA, BIN3, COX7C, ATP5F1C, RBM4B, TRAPPC6A, NOP53, HP, PMF1, ATP6V0E1, TYROBP, DNAJC5, TREML4, ADIPOR1, COX14, SEPTIN1, PTCD2, MKRN1, TMEM38B, SERINC3, ARPC3, HM13, CHMP5, RASSF4, SLC35H1, TTC7A, CDK2AP2, TIPE2, JUN, APOBR, RPS5, EIF6, ALOX5AP, RPS4X, RPS27A, SNU13, SLPI, USE1, DYNLT2B, LY6E, CALM3, MCEMP1, RPS29, SPTSSA, CRLF2, MRFAP1, FAM107B, RAB8A, SEC61B, GPR146, MDH1, CD53, IFI27, SWI5, GATD1, SPNS3, AHCYL2, H2AC25, COX4I1, FBL, S100A8, LSP1, EIF3M, TONSL, SEMA4B, HSD17B8, DNAJC7, PLGRKT, TP53, NIPSNAP3B, RP9, NRROS, CTSH, TMEM51, CD74, BST2, NDUFA13, NAPSA, AGPAT4, CALM1, TMEM234, TPRG1L, PPP4R3B, CD52, COPS9, UQCC3, H2AJ, PTP4A3, B4GALNT1, SFR1, TMSB4X, SYNGR2, ESD, CD79B, PLEKHJ1, GLRX2, IER3IP1, CDK4, FTL, CLEC4D, FAM174A, NPM1, NME1, TUBB, LY6D, RCHY1, ARHGAP9, PRR5L, ENO3, IL4R, EVI2A, MED30, PPIA, PRKCD, IFT20, TMEM134, RASA4, MED28, UBC, PDCD2L, UQCC2, FUNDC1, CCND1, PLBD1, CAMK2D, RGS1, VCF1, PPP4C, MRPS12, NRDC, ACADL, ASS1, TMEM242, EIF3H, RPS3, WDR89, TRAPPC6B, LTB4R, CD300LB, SAP30, DNASE2, POLR1D, GEMIN7, TOMM20, SELENOW, GTPBP2, COX7A2L, COX6C, EIF4EBP1, IKBKB, PIGQ, HSPE1, MPC2, RPL3, HMOX2, SUSD3, CLIC1, METTL23, PKP3, RPL41, USP50, NDUFA7, MRPL43, DDX39A, RYR1, RPGRIP1, DPP4, MRPL30, MDH2, CCR2, SKP1, DIPK1A, MIF4GD, LAG3, COX8A, DNASE1L3, CYRIB, LZTFL1, GSTM1, RAP1A, DPH3

Column: ACEL-22-e13982-s010.xlsx-down_regualted_DEGs-NK_cells
Caption: upregulated genes that are shared by all these three long‐lived species (Figure 2a,b; Table **S3**)  Table S3  Click here for additional data file
Genes (864): JAGN1, YAE1, CD27, PPP2R1A, PSMC3, STK11, TMEM70, RFC2, BRCC3, DNAJC5, SMIM20, PRELID3B, LAMTOR2, BOD1L1, ARMC7, CD72, ZSWIM1, EPSTI1, ENTR1, BOLA3, CITED4, PSMB5, RFC5, OXCT1, SRSF6, MPLKIP, NIPSNAP3B, COX5A, SPTSSA, PRPSAP1, RPL21, COQ5, CD28, AKR1A1, AP2S1, BABAM2, LY9, MARF1, BATF3, COX7A2L, PYCR3, ZWINT, CWC15, MRPL52, RPL3, ACYP1, ATP5PO, LCK, LAMB3, NDUFA2, RNASEH2C, SLC16A6, MTHFS, ATP1B1, PIGQ, RDM1, MRPS16, KLHL25, DNAJC7, FKBP3, SH2D3C, DTX1, MRPS24, FCRLA, SEC11C, RPL31, STAP1, SYNJ2BP, UBAP2L, TIMM8B, CD53, ZNF292, TIMM50, RPLP0, CD7, RAMAC, RPS14, TIPE2, ATP5ME, CBFB, UFD1, CD82, TCEAL9, NAB2, LY6E, KLRC2, LFNG, RPGRIP1, CLPTM1L, OAZ2, TMTC4, TMEM167A, TONSL, MRPS14, ABHD2, SELENOW, VASP, UBALD2, CDCA7L, MRPL35, TMSB4X, GNGT2, KANSL3, LLPH, CTSO, EEF1AKMT1, RPL26, ANKRD13A, SYPL1, CAPZB, ATP5F1A, RBM4B, IL10RB, SMC4, UTP4, RPSA, UQCC2, KRTCAP2, JAML, AEN, CASP2, LYRM9, CHMP6, RPL9, ATP5PB, UBB, YEATS4, SNAPC5, SDF4, SIRT7, ASH2L, MICOS10, NDUFB8, TXN2, GNAS, POLR1D, PPID, TEN1, SKP1, NDUFA7, SF3B6, CAPZA2, LDHA, FAM220A, CCT5, RAN, EVA1B, CHCHD1, CMAS, SPCS2, TALDO1, DNAJC9, NDUFA8, MRPS21, DNASE2, GTF3C2, RP9, PAM16, RNF114, TUBB, RPS7, MRPL48, IDH3B, SAR1A, CTSD, ANP32A, SAYSD1, PAIP2, FBXW2, CORO1C, CD22, YRDC, FBXO9, ACTL6A, REXO2, RTP4, EDF1, KLF2, AP1S1, HCFC1R1, COX6B1, EIF3F, ACOT13, RBMS2, ANTKMT, TRAPPC6B, NT5C3A, RETREG1, STX5, RPS11, TMEM234, CHSY1, PSMD4, S100A13, ITGAV, SLC25A4, TOMM70, EIF3C, EMC10, CORO1A, NDUFC2, ADORA2A, FXYD5, MTFR1, RMND5B, HPF1, PSMA6, DRG1, LIMD1, RPS29, MRPL9, MPP1, PDCD5, CNPY2, BZW2, IDH3G, PHGDH, GLRX2, ZNF106, FAU, LAX1, TOMM22, HJURP, TOMM20, IFI27, PSENEN, PSMB6, TRAPPC4, SMPDL3A, MDH1, MTARC2, SWI5, CLPTM1, EXOSC3, UBE2S, SRI, MRPL58, TPM1, CARS2, NOL12, EFHD2, FAM156A, CD24, MACO1, PFN1, FLNB, IFT80, MRPS15, NDUFB11, MRPS33, MVB12A, GLRX5, DCTPP1, RBCK1, HPCAL1, RIOX2, TSR3, LY6S, NDUFB3, YIPF1, HNRNPH2, NUDT16L1, CHCHD2, TOMM40, PSMD8, ORAI3, CUEDC1, SEC61B, CENPA, YWHAQ, ARPC4, PTS, RBMXL1, SNAP23, EIF1AD, PAK1IP1, RPP14, PUS1, HM13, RPF1, MACROH2A1, CARNMT1, GTPBP4, TMEM59, TSPAN13, PSMD7, HSP90AB1, CSTB, COMMD8, RAC2, UQCRC1, POP7, EIF3H, CR1L, AHCYL2, MRPS26, TPST2, FBL, BRK1, ENTREP3, CCM2, SP100, RACK1, SRA1, NUFIP1, LY6D, SCP2, DESI1, TEX261, RRP1, SLC75A1, TP53, ATP5MF, NFRKB, ATP5PF, AHSA1, TKT, DUSP11, MRPL11, RPL19, RAB2A, ID3, MPND, SSBP4, KHNYN, SELENOF, EBNA1BP2, SRPRA, RPS3, RAB8A, PTP4A3, EMG1, H2AZ1, ARF5, USE1, YIPF3, JAKMIP1, CCT8, RPS17, FBXL12, WBP1L, TMEM134, ARHGAP45, CSPP1, INSL6, ACADL, ARPP19, VGLL4, GCN1, PLEKHJ1, SLC25A5, COPS7A, CLDN10, FTL, ITM2C, EEF1B2, NOP53, RINL, RPS15A, ADPRS, ATP6V1F, NPM3, NPC2, B4GALNT1, ATP5PD, PRPF31, MRPL15, PLD3, SRP19, ZNF148, TCF7, TOMM34, CYB5R3, MED8, RPL36, IER5, IL16, REXO4, TOR2A, TECR, SLC1A5, HSBP1, PRKD2, DCPS, GLTP, TMEM80, FCF1, THEM6, ACADS, RAE1, SELENOH, ITM2B, GDE1, NRAS, CD160, NUBP1, RBX1, TAF10, PPIA, EIF4A1, ATP6V1H, SHISA5, RPL4, HIBADH, DCTN3, CDC26, RPL27A, RIDA, POLR2H, PSMB1, KRIT1, NOP10, KBTBD11, RBM7, LTA4H, LRRK1, IGF2BP3, DDC, GBP7, TUBGCP4, DFFB, MRPL12, CIAPIN1, SRSF5, TMED9, RPS13, MRPL30, MPV17L2, ATP5F1C, TAPBPL, DERL2, DDX47, RPS23, UTP18, PSMB7, SELENOK, ADH5, MAT2B, PPP1CA, DNAJA2, ESD, NDUFB5, TPRG1L, CROT, NTAQ1, GAR1, SPOP, LIMD2, EEF2, SF3B4, TSN, MRPL36, VSIR, MTFR1L, MRPL32, RAB18, CD84, SLC39A1, SIN3B, MAN2B1, AAMP, CDC42, PIGX, OCIAD1, SUMO1, PPM1G, NCR1, KLK8, RBM39, DNAJC14, PDHA1, VDAC2, RPL37A, TNFAIP8, MED28, NT5M, TEC, PDCD10, PYM1, GTF2H5, NCOR2, GNB2, DPP3, TACC1, SMARCD2, AIMP2, CYB5A, PHF5A, IFT20, HVCN1, MINDY2, MED9, RWDD4, TNFRSF1A, RPL35, BCAP31, MRPL42, MED27, LIAS, CIAO2A, S100A10, PIN4, MTIF2, HNRNPF, RPL35A, UIMC1, EIF3M, SMU1, NDUFA6, IRAG2, USP50, HILPDA, RPS15, MGST2, SELPLG, TTC7A, EPRS1, SETD3, HYI, PPIL2, CRLF2, COMMD4, MBD3, TPT1, S100A11, ATP5F1B, CXCR3, HDGFL2, RPL17, PRDX1, NUDC, PPM1H, CDK4, SPR, RPL13, RAB9A, WDR89, CD47, UBE2R2, TXK, CAPNS1, CD3G, RPL18A, RPL41, DNAJC8, CETN2, HAUS8, IDNK, EIF3K, DHRS7B, TMBIM6, ANXA2, MRPL24, RALY, SWT1, DUSP19, GYG1, SULF2, DPM3, THAP3, TLE5, PPIL4, EIF3B, LAMP1, HYPK, SYS1, CD200R1, IMPACT, OTULINL, ANAPC13, NCAPH2, MRPL33, ABHD11, IMP3, RCE1, LSM4, NSMCE1, NSG2, BAG1, DMAC1, JUND, RPS10, TSPAN32, GM2A, IL4R, ZDHHC4, TMED2, EHD3, PTPN18, PLAAT3, RPLP2, PPIE, SUCLG1, ZMAT5, PELI1, MSH2, EIF3I, CDCA4, TM6SF1, CNRIP1, PHB2, GLMP, COX8A, NSMCE3, TXNDC5, DEXI, EPN1, VCF1, RPS5, PSMB2, TWF2, ARL5C, CERS4, ITPKB, LAT, HES6, NAA20, MED30, TNFRSF9, RPL14, VPS45, THOC7, SEPTIN1, PSMD10, SLC25A11, GGCT, RPS24, CERS5, MLLT11, RPL23, STX16, SEPHS2, COG8, YWHAH, NUDT21, ISYNA1, CLTA, NEDD4, SNRPE, UTP11, TIMM10B, SLPI, NAPSA, JPT1, FUNDC1, PPP1R11, TBC1D10C, PSTK, BTF3, UQCC3, STX8, ABHD8, CD226, TRNAU1AP, MRPL14, SVBP, UBE2D3, FAIM, SPHK2, GMNN, SDHB, NDUFV3, GIMAP1, NUDT16, PSMA2, METRN, GTPBP2, GTF2A2, BCCIP, GNAI2, EXOSC1, PITPNA, ADCY7, RPL8, BSCL2, MRPL18, ARPC1B, STX4, DAD1, ATAD3A, NDUFA10, TSGA10, MARCHF2, IRGM, ZNF445, CHTF8, SFR1, AK2, EIF4E2, POMP, NEDD8, BORCS8, CNOT3, PGLYRP1, RPL11, NMI, TXN, MANF, SNX20, RPL23A, NPM1, TMEM108, PSMC2, HSD11B1, SNRPF, NDUFS4, NDUFB10, COTL1, RNF130, MT-ND1, UBE2L3, ABRACL, NEURL3, MAP2K2, MRPL40, TTI2, ATP6V1D, ATP5MC1, SH3BGRL3, ATP5F1D, UBAC2, NSUN2, BLVRA, PGLYRP2, DDX39A, HDGFL3, POP5, YPEL3, ELOB, METTL1, PTPRCAP, BIN2, RPL36A, PIP5K1A, ECSIT, RPL27, PHKG2, ARPC5, STING1, HPRT1, CDKN2D, ST6GALNAC3, SSB, COXFA4, TCN2, HMOX2, SNRPG, SPRY2, PDCD6, PAICS, SAMD3, PSMB8, SNRPC, EIF3D, ENDOG, VRK1, PIGP, SLC50A1, RBM3, FUCA1, NR1I4, GEMIN7, SRPK1, RPS16, PISD, UQCRH, RPS4X, CD79A, THY1, GLRX3, POLR2F, RCHY1, CETN3, ATP6V0E1, IMMT, TSNAX, SMIM11, NSMCE4A, CRIM1, SNU13, SRSF3, MRPL17, SELENOP, PPM1M, RRAD, SFXN3, METTL23, PGS1, OAZ1, DCAF13, PSMB3, RPL6, IMMP1L, LTB, CCT3, GRAP, SRP9, RPL22L1, CYTH4, CD52, COX19, HADH, NRDC, RPS18, RPL18, UBE2J2, SEPTIN4, AIM2, GNG5, TSFM, AGPAT4, RPS9, PSMC4, KIT, SLAMF7, PEAR1, CCT7, DDOST, PSMA3, NME1, SPINT2, PLGRKT, UQCRQ, RCN1, PRDX6, GIMAP6, UBE2I, CNN2, RPS2, TRMT1, RPL10A, FCER1G, CRIPT, TRAF1, ALAD, NT5C3B, BEX3, MTAP, RPL7, SF3B3, AS3MT, NT5C, HHEX, PTTG1, TSC1, EEF1G, CCDC12, PKP3, H2AJ, HMGCL, UHRF2, NRGN, C12orf57, EIF5A, TMEM192, PINK1, UBE2G2, FAM162A, VARS1, PIM1, MAGOHB, TECPR1, CHMP4B, BIN3

Column: ACEL-22-e13982-s010.xlsx-down_regualted_DEGs-Neutrophils
Caption: upregulated genes that are shared by all these three long‐lived species (Figure 2a,b; Table **S3**)  Table S3  Click here for additional data file
Genes (55): RPL41, G0S2, FTL, COX17, VAMP8, MT-ND2, CXCR2, TMEM234, S100A11, H3-3A, FAU, UBB, ATP6V0E1, IER5, GRINA, CYBA, SERP1, FXYD5, NDUFA13, ADIPOR1, MT-ND4, RPS27A, MRPL33, TXN, RPS9, MT-ND1, PGLYRP1, TSPAN13, TMSB4X, LY6E, LTB, CTSS, SLC7A11, PICALM, MICOS10, CD24, SELPLG, CD52, ARF5, RPS3, RPS15, HDC, MSRB1, RPS4X, H3-3B, MMP8, DUSP1, EIF1, S100A6, ACTG1, UBC, IFITM2, ELOB, RPS24, IFITM1

Column: ACEL-22-e13982-s002.xlsx-Sheet1-Factor
Caption: identified by intersecting the outputs from these two methods (Figures 6a and S6a,b; Table **S9**)  Table S9  Click here for additional data file
Genes (77): STAT1, IRF7, AFF4, LDB1, RXRG, NANOG, STAT3, TEAD4, MSL2, SPI1, BRD2, IRF4, MZF1, EP300, NKX2-5, PAX7, E2F3, SOX10, MCRS1, KLF3, H2AZ1, NR1D1, CEBPB, TAL1, KDM2B, MEN1, TBXT, YY1, KLF4, NRF1, FOXP3, E2F4, RNF2, CXXC1, VDR, MYBL1, CHD8, BRD4, RELA, CBX8, ZNF384, POU5F1, ARID3A, ZNF143, RXRA, MECP2, CEBPA, FLI1, CLOCK, ESRRA, OTX2, SMARCA4, CREB1, CLEC4F, LMO2, KLF5, TCF7, E2F1, CDK9, MSL1, KMT2C, EBF1, CTCF, TCF12, ERG, PHF8, SP7, SOX2, POLR2A, GATA3, EZH2, ZFX, MED1, RUNX2, SFMBT1, TAF1, MYC
